Paper: PMC6233768
Gene lists read by software from the paper's tables and supplementary files (Rummagene). Names were converted to human gene symbols, whatever the organism studied; row order is not kept.

Column: jamapediatr-172-e182293.nxml--Gene_Symbol
Caption: variable selection using parallel regularized regression model search. This approach identified a 13-transcript signature (**Table 2**)  Genes Included in the Diagnostic SignatureCACNA1EDDIASKLHL2PYROXD2SMOXZNF185LINC02035CLIC3S100PIFI27HS.553068CD163RTN1
Genes (11): CACNA1E, CD163, CLIC3, DDIAS, IFI27, KLHL2, PYROXD2, RTN1, S100P, SMOX, ZNF185
